Paper: PMC10136996
Source: Rummagene, which extracts columns of genes from supplementary tables. Genes are given as human symbols even where the study used another organism, and not in the table's order.

Column: cancers-15-02195.nxml--Enzyme_Isoform
Caption: of autophagy in different cancers (excluding lung cancer, which is discussed separately below) in **Table 1**  Glycolysis-related enzymes involved in the regulation of autophagyPFKFB3-PGK1PKM2LDHALDHBHIF-1αHIF-1-αHK2
Genes (6): HK2, LDHA, LDHB, PFKFB3, PGK1, PKM
